Paper: PMC3401935
Source: Rummagene, which extracts columns of genes from supplementary tables. Genes are given as human symbols even where the study used another organism, and not in the table's order.

Column: v1.xml-Table_1-Unnamed_3
Genes (9): IGF1R KRAS SMURF1 MET CDK6 ERBB2 MCL1 EGFR CCNE1

Column: v1.xml-Table_2-Unnamed_3
Genes (5): MYB NKX2-1 MYC TARP CCND1
